Gene lists read by software from the paper's tables and supplementary files (Rummagene). Names were converted to human gene symbols, whatever the organism studied; row order is not kept.

Genes (5): ACO2 APEX1 CPNE1 LMO7 PRDX3
Column: 13075_2017_Article_1228.nxml--Gene
Caption: (PRDX3), copine (CPNE1), aconitate hydratase (ACO2), and LIM domain only protein 7 (LMO7) (Table **5**)  Highly upregulated proteins in tear fluid from patients with pSSAPEX1PRDX3CPNE1ACO2LMO7

Paper: PMC5264463
